Gene lists read by software from the paper's tables and supplementary files (Rummagene). Names were converted to human gene symbols, whatever the organism studied; row order is not kept.

Genes (9): MMP1, MMP12, MMP13, MMP2, MMP3, MMP7, MMP8, MMP9, PCSK5
Column: 1471-2474-13-126.nxml--A_PCA_of_Normal_Early_OA_OA_and_RA
Caption: principal components that maintained 78% of the total variance of the data set (Table **2**)  Summary of Principle Components Analysis, Components and Factor Weights for normal, early OA, advanced OA (OA) and RAPC1PC2PC3PC4MMPMMP2MMP3MMP 7MMP8MMP9MMP12MMP13B. PCA of Normal and Early OAComponent Eigenvalue ProportionPC5MMP1MMP7

Paper: PMC3532375
